Gene lists read by software from the paper's tables and supplementary files (Rummagene). Names were converted to human gene symbols, whatever the organism studied; row order is not kept.

Genes (10): CCL5 CXCL10 EIF2AK2 GAPDH IFIH1 IFIT2 IFNB1 OAS1 OAS3 TLR3
Column: ADVS-11-2402936-s001.docx-4-Primer

Paper: PMC11578319
